Paper: PMC13679222
Source: Rummagene, which extracts columns of genes from supplementary tables. Genes are given as human symbols even where the study used another organism, and not in the table's order.

Column: v1.xml-Table_2-Gene; v1.xml-Table_5-Gene_model; v1.xml-Table_6-Gene
Genes (11): ANKRD1 IFNB1 IFNGR1 IL6 ISG15 LATS1 MYD88 TEAD1 TRAF6 YAP1 YY1

Column: v1.xml-Table_3-Gene
Genes (6): ANKRD1 ISG15 MYD88 TRAF6 YAP1 YY1

Column: v1.xml-Table_4-Lowest-p_gene
Genes (7): IFNGR1 IL6 ISG15 MYD88 TEAD1 TRAF6 YAP1
